Paper: PMC10052850 (part 2 of 3)
Gene lists read by software from the paper's tables and supplementary files (Rummagene). Names were converted to human gene symbols, whatever the organism studied; row order is not kept.

Column: mmc1.xlsx-Asthma_DEGs-gene_name
Caption: Supplementary Table 1
Genes (1739): BARX2 ADA DNAH5 FER1L6 CFAP46 APOE MORN2 DNAH10 MGAT1 ODC1 HSPBP1 CDK1 ZBBX ZFP3 PYCR1 MAP1LC3B2 BCL2L15 RFLNB SPON2 FOXA3 SH3GL3 CTSC KLHDC9 VWA3A FAM216B MUC12 ULBP2 SLCO4A1 ZNF486 CRIP1 FRY TRIM36 ME1 SAXO6 TEKT1 SPHK1 IFT172 GSTA1 DLG1 ZNF474 PLD2 IL36RN GPC3 NPM2 CNTN1 MMP19 DLGAP5 ODF2 TTLL9 PRKCE LIPH MKS1 RAD9B SLC9A3 CPB1 PLEKHA4 ELOVL7 MPHOSPH9 ERCC1 ZNF608 CCDC34 IL3RA FOXN4 IFT54 FAXDC2 CNNM2 HRK INTU ATG9B FA2H CKAP2L NEK10 LPAR3 MAGI2 PACRG CENPF TRIP13 CEP162 FGFBP3 ACKR4 RFX3 RIPOR2 TMEM121 CFAP157 PSTPIP1 TUBA1A CD19 H4C2 ADAM8 C12orf75 KCND2 THAP10 ACSL5 SCNN1B GALNT5 ANKRD18A POC1A DNAAF11 C21orf58 UFSP1 SERPINB6 C20orf96 CAV1 AQP7 NEK5 BLVRB C11orf71 SIDT1 DTHD1 ENO4 ERCC6L MAP1B HYAL1 S100P CHL1 ARHGAP45 LBX2 RSPH4A CYP4F12 FAM81A NBEA BICD1 SCARB1 BDNF MCTP1 SHROOM1 HMMR CCDC15 S100A9 DDO CAPS ELOVL4 OMG CRB1 SLC12A2 ARHGEF37 OCA2 SCG5 XK GALNT6 DYDC2 TCEAL1 LBH USH2A SRD5A2 PSENEN RASAL3 PRDM8 FGFR3 KIF19 WDR90 FOXJ1 POLE CDCA2 CFAP69 TBXAS1 CLMN DYNC2I1 RARRES2 CAMK1D RHD PATL2 CLCA1 CNTF RNF39 CIMAP1B TLR4 SKA3 TCF7 CFAP74 CMPK2 SOCS1 M1AP MARVELD3 LRRC43 FAM3B EFCAB12 CXCL14 C6 PTGFR ASB9 EEPD1 RPTN SCGB1A1 NAF1 PHETA2 KLK13 TMEM190 PCBP4 ZNF688 CBR3 DNM3 CAPSL GPR156 DOCK8 MAD2L1 FANCA HLA-DOA DZIP1 WDR19 MIPEP SLC51B C22orf23 IFT80 DNAI2 WNT8B IFT22 RAI14 RAB6B CD320 RTN4R DCDC2 CH25H CEP126 E2F8 DYDC1 RP1 PLA2R1 EDNRA GRAMD1C FGF13 WDR93 MRLN KIF20A ADAM9 CFAP206 KCNE3 FGF14 GRAMD2A CCDC89 SPATA33 SLFN13 FZD10 FAM227A FAM228B ICAM2 ODAD2 MAP6 RSPH10B2 SULF1 FOLH1 LEF1 CFAP53 ERICH2 ZNF396 TMEM232 LRTOMT CEP43 CIMIP6 UGT2A1 S100A3 DRC9 SUSD2 ANKRD22 PLEK LTF EIF4E3 PHLDB2 F5 AQP5 TM4SF1 DRC12 FBP1 DERL3 DRC1 CRACDL CYP27B1 KNCN SNTN CDT1 OIP5 CCDC81 SAXO4 FAM177B TANGO6 RAPGEFL1 ABHD12B PSIP1 DNALI1 TSPAN13 KAZALD1 GJB1 FBXO36 GALNT4 BCL2A1 KCNJ5 AK8 TSNAXIP1 SLC31A1 VWF STXBP6 PDLIM4 C6orf15 TPK1 ARL4C RPGR TUBB4B EMILIN2 ZDHHC1 CFAP276 KRT16 ARL3 MUC15 CDCA3 PSAPL1 BMP15 BDH1 C1orf87 SLC30A4 ZNF503 CHST9 DLEC1 SLC39A2 PTH2R TRPM4 C8orf34 SCIN PZP RFX8 PNMA1 TLL1 SNCA TTC16 IFT38 RECQL4 CLEC19A KYAT1 CLASP1 FAM229B SLC17A5 MROH9 ZMYND12 HOATZ ZNF440 KCNMB4 ANGPTL4 CALHM4 CCDC146 CFAP300 CES4A NHLRC4 CCL15 SLC7A2 ALMS1 IFT81 FAM181A CFAP119 C1R TTC29 IGFBP6 ARL6 GNPNAT1 PTPN22 SDC2 PLCB4 TNNC2 CIBAR2 CCDC170 ZNF233 PECAM1 TFPI2 MAP1A RAB36 TEX26 TRABD2A C1QTNF1 EPPIN TAGLN3 TTC12 LRGUK KCNH3 ALDH3A1 GADD45G TEX9 LIAT1 ADPRHL1 TOGARAM1 HPGD TTC5 NUDC DNAH7 ZBTB26 PDE6A CCNP B9D1 EFCAB7 IL19 GPM6B COL23A1 FANK1 KCNK3 ZNF273 CABCOCO1 GCNT3 ASTN2 CYGB SGO2 CYTIP B4GALNT3 IFT70A SV2C TRMT10A KLF2 DYNC2H1 NCBP2L LRRIQ1 FRMPD2 KATNAL2 CYP4X1 WNT16 PRRT1 CFAP91 LRP2BP ALOX15 SLC26A11 ANXA6 ARHGAP24 HAS3 SPATA7 PRR4 CCL26 LRRC73 PHGDH CSKMT KIAA2012 LEKR1 DNAI7 CDHR3 NPPC MX2 SPEF2 PNPLA7 MTTP CLDN8 SYT8 CDK20 H4C16 CATSPERD FKBP1B TMC5 SDCBP2 FBXL6 LRRC34 NR2F1 GPRASP1 TULP3 IL1A CNTN5 DRC4 POSTN TOGARAM2 CDH6 HLA-DQA1 NACAD LGALS4 ZNF599 HSPA2 FAM221A CFAP100 DUOXA2 ZNF627 FBXO11 ADRA2A RSPH9 LTB4R REEP1 CLDN9 DALRD3 RHPN1 EVL SCNN1G DNAH12 ZNF467 HSD3B1 KLK14 RBKS POLI PDE6B ORC1 RHEBL1 CIBAR1 CXCR2 RIPOR1 HDC CYP4F3 DNAJC12 NALCN BTG4 PPP4R4 PLA1A COL4A4 CST3 ATP6V1B1 PLK4 RHBDL3 ANKRD54 MAP7D2 FOXP2 KCNK15 PAQR5 GIPR CAPN14 HAS2 SLC7A4 SPAG6 LKAAEAR1 CCDC191 CFAP54 SLC16A9 DLX4 CHRNA9 TIPE1 IL33 SOX9 ABCD2 SLC26A4 LRRC74B RSPH14 IQCB1 FAM47E IFT52 PTCHD4 GATM GCNT2 ANKRD29 CEP120 RPL39L IMPG2 DOK7 DNAH11 KCTD14 MAP3K14 CIITA KIAA0319 CEACAM21 APH1B RAD51AP1 KPNA5 KCNE1 KIF9 BMPR1B NGB DNAI4 THBS1 ENKD1 FLACC1 FSD1L CAPN13 NF1 SPATA24 CSTPP1 MAP3K19 LRWD1 KLHDC7A ADAM32 PSD BEND5 UFC1 HSD17B14 RIIAD1 LRRIQ3 ANKMY1 CCND2 THRA ANKRD42 PDZK1IP1 ROR2 AKAP3 ADH6 HNF1B ASCL3 DNAH2 TGFBR3 FBXW9 H2BC11 SCGB3A1 APOBEC3B APOBEC4 ANPEP DMD CYP2C9 TCIM TNFSF15 BBS9 RRAD ECT2L GJB7 CES3 CD4 CFAP96 CDA TBC1D8 DPYSL2 ABHD17C SPATA6 IFT27 ATOH8 CD38 ANO1 AKAP6 DEFB1 LRRC18 CST5 ARHGAP40 MATCAP2 IFT122 TEKT4 ENKUR CCDC190 MME MMP12 H2AC8 SPRR3 SLC4A3 MYRFL PPARG SLC29A4 HHLA2 ESR1 NPR3 ZSCAN5A DPP4 KLK12 SLC26A8 RIBC2 NPIPA5 HRH1 COL27A1 MARCHF9 HMCN1 ZBTB18 PCSK6 NPHP1 ZSCAN1 GNMT CEP19 HLA-DPB1 MINDY4 DEGS2 MRNIP DAW1 ULK4 OTUB2 MEP1A WDR38 MLF1 TMEM212 TGM3 AGR3 IFT57 SAXO2 LRRC17 STX2 DCDC2B HEG1 RGS13 LCA5L NOTCH4 IQCK TMEM107 DNAL4 NTN4 ACSS3 MT3 LMO2 BCL11A SERPINB11 PPP1R16A CPA4 H3C8 BUB1 SH2D1B ALPL KRT75 ARMC9 TSPAN19 TMEM67 NAT14 USP13 ZMYND10 ZNF19 DNAH3 AKAP14 KCNJ15 ZCWPW1 CBY1 CFAP210 AXIN2 HS3ST6 GIMAP2 VCF2 STOML3 SLC5A12 ODF2L CDC42EP5 SGTB PLEKHG7 FBXW10 NOXRED1 FOXD1 SLC5A1 GBP5 SHISA2 HYLS1 CCDC80 TSPAN8 DMGDH DUSP7 SSBP4 HS3ST1 GSTM3 GLB1L2 TNFRSF11B AZGP1 TPPP GP6 SLC28A2 ANKRD18B TMEM171 PADI3 ACSS1 DRC5 NSUN7 DRC8 KLK11 MB MREG MLKL TG MAPK10 CDH4 NIPA1 FHL1 METTL27 DRC2 SELP NIPSNAP3B PEX12 XAF1 H2BC18 APBB1 CERCAM BCO2 TTYH2 CLCNKB SEPTIN5 SPATS1 SERPINI2 ITGB6 PIK3C2G WFDC6 LRRC8D PDCD1LG2 FAM86B1 FABP6 EPM2A IFITM10 KIT EFCAB10 ADCY6 NOS2 PPP2R5B IRF2BPL CSRNP3 TMEM150C TTC21B PHTF1 ACBD7 FAIM2 DYNC2I2 AKNA KLHL15 CCDC121 ERICH5 ANGEL1 PIP5K1B PLEKHB1 SLC60A1 TMC8 C9orf72 BAIAP3 AKAP19 GUCA1A KLHL32 IQCH SULF2 PGF KDELR3 IK PLIN5 CTXN1 DGKD VAT1 RAD52 NCALD SGSH JHY TEKT2 SGO1 DNAH9 ACSM3 FIBIN NRG2 MAJIN FJX1 HAAO CDS1 SYNE3 NRBP2 FNDC10 SLC5A5 GJB6 MNS1 PLXND1 UNC119B ZBTB16 VNN2 SEMA3B TMPRSS2 BBS12 NLRC3 IFT56 TCN1 EFHC2 WDR54 SLC27A4 MAT1A MAOB PRB2 KLHL6 CDC14A ARHGEF4 RAB37 CEP112 CYP2F1 GIPC2 MUC16 CLU C18orf54 CAPNS2 BRCA1 STK33 GLUL FAM161A CFAP36 NMU KIF1C CFAP70 LYZ VWA7 ADAP2 ABRAXAS1 GALNT10 STN1 NFE2 WDPCP STAG3 FAM227B RASSF2 C12orf76 AK9 H4C4 BST1 TBC1D31 SPAG16 CPNE4 HSPB8 ADGRG3 SLF1 TRIM55 IFIT1 PPIL6 CFAP20DC ANKRD37 GPR157 PTPRQ ZNF300 KCNK6 RABL2B LRRC46 KLK7 RERG LYPD5 TENT5B ID3 CYP4V2 ZNF331 SLC25A21 SYT5 CDC20 CREB3L1 WDR35 HMGN5 CFAP161 CFAP90 WHRN CCDC171 LTBR CDKL4 CHI3L1 CLHC1 PACRGL TLCD1 NNMT IL20RB DEUP1 CC2D2A AQP3 HMGB2 HUNK SLC2A6 INHBB CFAP44 KIF3A IQGAP3 ZNF784 TREML2 UBXN10 DNAAF6 TRNP1 CEP41 ZNF365 SLC35G1 FBLN2 PLEKHG6 RIBC1 CERKL IQUB OSBPL7 FNDC11 ZNF239 DRC10 PRB1 GRM4 ST8SIA1 C22orf15 MKX PCYT1B LRRC31 SPA17 PAM16 CA2 AGBL2 NGEF IFT140 AADAC FAM216A DYNLT5 PNLDC1 IPO11 C6orf118 CFAP61 WNT11 CDKL3 PITRM1 DYNC2LI1 LMO4 ST6GAL1 C5AR1 PHF7 CD55 TMEM231 PFKFB4 GGT1 CCNA1 BBOX1 GGT7 CCP110 HOGA1 MYO1C OSBPL5 KLF4 GOLGA7B RSPH1 CCDC40 SERPING1 MARCHF10 ANGPTL5 VSIG2 CLBA1 ACAP1 DNAAF8 STK36 CDC25C NWD1 NEK2 ARMC3 SLC38A4 MS4A8 SH3BP1 KIAA0825 C6orf163 TROAP CFAP77 CFAP45 GCNT4 CLXN BPIFB2 FBXL13 ALKAL1 ZNF487 STXBP4 CDC20B THBD PAIP2B CD9 CCNO MCIDAS ECHDC3 PLS1 MTFR2 ALDH3B1 MOK CLGN USP54 ABCC2 SPATA4 ZPLD1 FAIM ESRRG DCDC1 CEP128 TNIP3 RETREG1 IFT88 ERICH6 TNFSF10 CFAP298 NUP62CL SLC25A14 MOBP IL17RB UTP20 SH3RF2 MAPK15 DIO2 PECR GPR68 TGM1 IFI44L CCDC33 SERPINB10 GALNT7 MAPKAPK3 EHD3 CWH43 TCP11 SPAG8 TNNT3 PROS1 TRPV6 PCLAF PROCR ELK3 CCDC74A MYBL1 C2orf15 ERMN LAT2 ANKRD45 MEIG1 PHLDA2 NAV1 SH3TC1 LRRC49 ECRG4 PRKAR2B ERICH3 RFLNA CFAP107 OSBPL6 TSACC CD44 SPTBN4 RADX TTC21A MYCBP CHRNA3 PIM2 ADGB PPP1R36 UAP1 PLEKHO1 TTK KIFAP3 H3C10 HLA-DQB2 KLHL13 MRPS31 CFAP47 CEP83 CFAP263 TNIK KRT15 CFAP57 ATP13A5 MT1E SERPINB13 ERLN BBOF1 IRAG2 PYROXD2 H2AC25 TESK1 BSCL2 MTCL1 MFSD6L B9D2 GSTA4 CEP78 SVEP1 NAT1 DAPK2 DENND6B SMPD2 C3orf52 CATSPERE RASAL1 SPEF1 FETUB CEP135 SGK1 CCDC39 CIMAP1C ODAD3 FILIP1 WDR31 PTAFR LRP3 COL21A1 ALOX15B DEPDC1 HAGHL IER3 PFKP NUMBL FAM120C CFAP221 CFAP73 NTRK1 RUVBL1 CCDC122 TIPE3 DYNLRB2 CSPP1 SECTM1 ST8SIA4 ZMAT4 ASCL2 BSND TAT SERPINB4 IFT46 ELN DNAAF4 SLAIN2 SLC12A8 FIGN CCDC69 SNPH BPIFA1 DHRS7 MORN5 SYNM DOC2A CALB2 PCED1B CXXC4 TESMIN CCDC18 CFAP92 MYO16 GON7 LMNTD1 COPRS PRR29 TPPP3 DOK1 CRAT SSC4D NAGPA TNFSF13B PELI3 CHRNA1 ANKS1B SLC15A1 DYRK3 CCDC68 MDH1B CNGA4 GJB2 NLRP1 DGKA LRRC10B DYNLT2B YEATS2 PIERCE1 LRRC61 AGBL3 MCMDC2 ADAM28 IDH2 CSTA ADGRE5 B3GNT6 IDNK MROH6 LRRC71 COCH VRK1 RABL2A MORN1 TRIT1 E2F7 CCDC30 ANLN PPP1R16B AMOT CFAP184 IGSF3 ANXA3 SLC24A3 GPR162 SPDEF DPCD UBE3D DYNLT4 TSLP KCNRG DKKL1 LAG3 CD164L2 CACNG4 RFX2 BAALC CLDN5 PFN4 FAM222A SEC14L4 CST2 CFAP65 PLAAT2 LRRC23 LCA5 LRRC27 CATIP NEK6 SLC5A8 CENPU CFAP43 SLIT1 OGDHL CCDC60 NPW IL18R1 ARMC2 KANK3 TMC1 AK7 TENM2 GLB1L CD226 CRISP2 STAR IFT74 KRT6A SCGB2A1 FZD9 ZNF711 DZANK1 NR5A2 SACK1D STOX1 SMOX MESP1 AGBL4 PRR7 RARRES1 TENM4 PTGER2 ARHGAP44 HEY1 TMT1A DNAI3 RASA3 CDCA7L RELB CCDC157 SCG3 PANX2 DRC7 CCN2 TRIM16 GAS2L2 CXCL10 HSD17B6 RPGRIP1L RAD9A C1orf141 CFAP20 IRAK1BP1 ANXA10 MYCL SVOPL C11orf16 ITLN1 ABCC4 VWA3B TTC23L RBM24 CD274 ITPRID2 STX11 WSB2 QTGAL DNAAF1 TP53AIP1 KHDRBS3 OSCP1 DNAI1 PTHLH CISH TMEM213 SAMD15 PDK4 CFAP58 THNSL1 DNAH6 VCAM1 KIF24 HOMER2 PIP CPLANE2 CEP95 SNX29 STEAP4 RGS17 TCAF2 CIMIP5 IL5RA RAET1L PLAC8 FOSL1 CEP85 CCDC181 DEPTOR TOP2A WFDC5 DKK3 CLCN5 SPMIP6 MUC5B NECAB1 DNAAF3 LRRC8A DSCAML1 DMRT2 SYT1 CDH26 ZFHX2 PPP1R3C BCAT1 CMYA5 STIL GPR146 GET1 FLG RIMS1 CDC42EP2 MAPK8IP1 TUBA4B SLC6A14 ROPN1L PRR18 ATF3 F3 CDNF RASL11B ABLIM2 SLC5A3 PTPRN2 PKIG POLR2I LZTFL1 CILP UBXN11 IP6K3 ZC2HC1C CALD1 SLC39A8 DEAF1 FHAD1 SYTL3 SAG LOXL4 TMCO5A PRMT8 SPSB2 HLA-DQB1 CD36 RASGEF1B PSMC3IP KLK1 FBLN5 LOXL3 FTO TSPAN7 PARM1 NUF2 SLC7A11 TNC TTLL7 CCNB2 VSIG1 SPTSSB ABCC6 FUZ GAS7 MTBP CCDC138 ATP7B ARMH1 MAK USP51 PLEKHH1 DZIP1L ATRNL1 GSN CYP4Z1 MYCBPAP POPDC1 IFT43 CFAP251 GSTA3 ST3GAL4 SPATA18 SFRP2 PPM1M C2orf81 MEGF6 C11orf65 NPDC1 DISP1 TIGD4 EFCAB6 FZD5 STK31 WDR49 SUGCT ESM1 ESAM FSIP1 CLDN3 P4HTM KRT23 CHODL PLCH1 TP73 CCDC66 RASL11A TMPRSS7 FAM149A LRRCC1 NPR2 ABCA6 GALNS IL33R BMAL2 KIF6 STPG1 ATP12A AOX1 LDLRAD4 C12orf60 TSPOAP1 C1QTNF12 PCM1 SFTPD EML1 HSF2BP MMP1 DHX35 BBS4 CCDC74B TPCN2 CIMIP1 TMBIM1 ARHGAP4 SPAG17 ST18 CYP39A1 CCDC13 LDLRAD1 TMEM45A PTPRT C10orf67 MGRN1 RHOH STMND1 CST1 HSD11B1 NABP1 ELOVL5 FAM81B CROCC2 HPDL TSGA10 C6orf52 CDK18 SP140 YPEL1 IFTAP CFAP52 ITGB2 MXD3 PLXNC1 SPACA9 GPX2 MT1G SETD6 DNAJB13 WRAP53 FOXI1 LRRC75B ARHGEF33 GNE SRARP UAP1L1 ADCY4 CPQ ANKFN1 TXLNB DPEP2 CFAP141 MYB SERPINB2 DNER NME5 CCDC78 B3GNT5 LRRC56 H1-2 TMEM270 BBS5 DZIP3 RUSC1 ZFP37 DTX3 PRKCH KIF27 TENT5C MYLK3 MAPRE3 DNAL1 CST4 H2AC13 HACD4 GASK1A ECM2 HES6 MYEF2 SUSD4 SMYD2 RAB19 FCGBP CNTD1 TNFRSF19 C5 SYNE1 TCTN1 JPH3 QPRT NTRK2 CENPK HS3ST4 SLC7A1 CEACAM5 IMPDH1 TMPRSS3 NEDD9 RNF32 H2BC26 CDKL2 PPP1R14A TMEM106A TIMP1 ODAD4 CCT6B HKDC1 ALDH1A3 BEAN1 CALHM5 EGFL7 GNA14 MACROD2 PHOSPHO2 MT1F SMTN RUVBL2 DAB2 CENPH HLA-DPA1 ARMCX4 C7orf57 FYB2 LGR5 KDR LHFPL6 CP MYLK GDPGP1 PRKCQ ODAD1 PPOX NEXMIF DQX1 SPATA6L HS3ST2 DUOX2 ADAMTSL3 TF CIMIP2B SPATA17 NHS RPS6KA6 NME7 DRC3 CFAP95 CFAP299 TNFRSF9 C16orf89 LY6H SLC35F3 SYNGR2 ADCY2 ASF1B EPHX4 GK LMNB1 CIMAP3 SCARF2 STK32C FBXO15 CCK CABLES2 PROM1 HYDIN LXN STAC ARHGAP10 COL5A2 ALDOB SLFN11 KNDC1 FAM184A MORN3 MAOA HSD11B2 KLF8 CFAP144 BLM H2BC15 CIMIP2C RASD2 PPP1R42 DIO1 IGIP SLC24A1 ZNF497 MMP28 ARHGAP18 LRRC36 SCLT1 TTLL10 CEP97 EFCAB11 AHCYL2 KNL1 EEIG2 AKR1C1 PHACTR3 AKR1C2 GPR135 CDKL1 HTT C8orf89 IL12RB2 RXFP1 CCDC17 TRPM6 ANO7 EFHB EFHC1 RGS22 CCDC148 TMEM92 RUNX2 ANKRD66 ADAMTS8 STON1 C8orf48 CCDC9 NR4A2 RIMKLB MAP9 CDHR4 NDRG4 CNTNAP3 PIH1D2 CAPS2 RAET1E PSG5 CHRNB4 GLIPR2 XKRX ZNF214 CNIH2 NEK11 SMKR1 ZBED2 DNAAF10 SLC9B2 HBB MMP7 SLC22A4 AZU1 TIMP4 FAM177A1 NME9 DUSP18 SDK1 SYNC SPAG5 CA8 SAMHD1 CETN2 MAFF ROPN1B HMGCS2

Column: mmc1.xlsx-Healthy_DEGs-gene_id
Caption: Supplementary Table 1
Genes (1172): GPR135 EFCAB5 DTX3 TGFBR3 ADCY4 SREK1IP1 AZU1 HDC NBEA TTC21B RFX2 SETD6 NAMPT FCHO2 IL33 ZNF300 GRAMD2A GJB7 ERGIC3 RUNX2 DUOX2 ACACB PHETA2 CCNO DSE PRKCI RAB29 TMPRSS3 ANKZF1 DNAAF4 COL13A1 FIBIN GSN EPPIN BCL2L14 STIL PSTPIP1 ITIH6 RASGEF1B STXBP4 CES4A SUSD2 EMC3 CFAP206 PNMA1 SMYD2 LGALS4 AKNA CD38 DYNLT2 PSD VSIG1 NME7 AZGP1 SHBG RAET1L BAALC SLC9A4 DDIAS SRSF12 BPIFA1 FOCAD IDH1 A4GALT AKR7A2 PNMA8A TSGA10 HERPUD1 WDR77 ASAP3 CCDC121 POGLUT3 DIO2 TCEANC2 FLRT3 UBE2U ABHD17C ANKRD29 C22orf42 TNFSF10 TESK1 CAMSAP3 POLI AFF1 OSGIN1 S100A9 SLC6A16 FOXA3 TSPAN2 SYT5 RASSF2 CALHM5 FOXD1 CEP41 TMTC3 GALNS UPK2 IFTAP ORAI2 CATSPERT SLC43A2 ZNF525 NF1 ADAM8 CYP39A1 XK SLC16A5 ITGA10 BACE2 SMOC2 RRAGD TMEM45A DYNC2H1 DENND4A CCL26 SLC52A2 ADM2 PNPLA7 PTGER2 PIM2 IFT52 DNPEP C20orf96 SNCA TDP1 C12orf56 GP5 ALOX15 MYO1C ZFHX2 FUZ CEP83 CAPN13 EFCAB11 SERPINB9 RPS6KA5 KLHDC9 HAS3 CCDC57 WNT3 SKA3 ETFDH RMI1 PACRGL SLC18B1 POC1A FSIP1 RUVBL1 BDH1 ZNF3 SDK1 ANKRD28 ADAM9 IKZF4 GLRB TP53AIP1 IDO2 TCF7 PDE4C SYNGR2 NSUN7 SCNN1B LMCD1 HPDL ZNF449 GALNT4 CHP2 BCAT1 LTBR ABLIM2 FAM50B RSPH10B HTATIP2 PLA1A TTC9B TRPM4 KIF3A GALM SLC13A2 EPS8L3 TBCEL NTRK1 SLC60A1 PRSS36 KAZALD1 ERICH5 SLC5A3 PDK4 KIF1C TMPRSS2 BAG2 SLC35E4 SYTL3 PPP1R16A TLL1 PRDM1 H2BC15 ERICH6 GALNT7 SLC6A15 CD44 ACSS1 TAF1B RFX3 MT1G TULP3 LRP8 CNTNAP3 KRT23 RRAS MAPKAPK3 SOWAHB AMOT ZNF852 LRRC37B FAIM GPR83 ODF2 RGS17 TGFBRAP1 SCGB3A1 RARRES1 CBY1 CAP2 FER1L6 GRB10 CD6 TCIM MOAP1 ANO1 DNAJA4 SLCO4A1 DNAJC10 MROH6 DNAJB9 SLC17A5 SAMD15 SLFN13 CCNA1 PDE7A BMPR1B MZF1 NFAM1 P2RY1 MUC16 TMEM200C GALNT1 NEMP1 CHL1 IFT140 CFTR GLUL SHISA4 DGKD GARS1 DMXL2 GPX2 PACSIN3 SPIN4 IRAG2 CCDC14 HMGCS2 ATP13A5 VTCN1 GPR20 ANXA3 SAPCD2 HS3ST1 LRRC74A IDH2 ARHGAP40 TOGARAM1 TREML2 CCK GOLGA7B CCDC69 ECEL1 RASGRP1 ABHD6 FETUB KBTBD4 CEP95 SGO2 CIMIP2C HES4 EFCAB7 CCDC138 CST4 HNF4A LYZ ASPHD2 UTP20 ACSL5 HCN4 TMEM63C RTN4R FAM227B ATG4D VSIG2 PTH2R CMYA5 VCAM1 SRGN SRARP DHX40 LIN9 SH3RF2 ESAM KYAT1 GSTM3 AGPAT4 CD274 EBF4 MYLIP LPAR3 PYCR1 TMC6 GFPT1 OGDHL DHRS7 NAPG PTN CIMAP1B LIFR KDELR3 STAG1 VAT1 SERPINA9 C6orf15 SCG3 DRC10 SERPINB4 H2BC4 YPEL1 SAXO6 CDH26 ALMS1 DPP4 POSTN LCA5L PRB2 CCDC171 GLB1L STING1 SAMHD1 OSBPL5 RGS13 PGBD4 SPATA7 ANKRD9 TRIM62 CSTA SERPINB2 RFC3 MXD1 PCM1 NLRP1 LXN SLC7A4 LRRC8D RGS20 ITGAL SPOUT1 ADGRA1 PPP3CB NEK4 FMO2 PLAUR PLPP6 CD55 LOXL3 CLBA1 CTSC KLF8 E2F5 SBDS SLC39A11 RAP1GAP WDPCP AP3M2 NFKB2 IRX3 LY6G5C CP TWF2 DALRD3 NXF3 DUOXA2 PHC1 H4C4 TRIB3 TUSC3 GALNT10 SUSD4 TM4SF1 RELB MRTFB IFT70B ALKAL1 CPEB1 GRK6 KCNE3 TPD52 IQCB1 NPM2 NTRK2 SOCS1 GPR156 KRT40 PCDHB5 CST2 PPP4R4 HAGHL ATRNL1 ARHGEF4 LRRC49 AGAP4 SERPINB10 EIF4E3 IL37 RNF39 EDNRA CDADC1 NUDT4 MAP7D3 IPO11 ANAPC4 SNCAIP CFAP119 GNE RSPH9 MAN2A1 CDC50B ELOVL5 TBC1D31 LRRC61 RGS2 TTLL5 PRMT8 ZFP3 ARRDC2 PLS1 TYW2 LATS2 HS3ST4 KLF4 CAMSAP1 GXYLT1 SKP2 KRT15 EPHA4 CCPG1 CAMK1D KIF6 TMEM150C LRRC26 CFAP251 NEDD4 KLRG2 TNFRSF11B E2F7 TIMP1 HUNK PCSK6 CREB3L4 FZD10 FAM177A1 CRACDL B3GNT5 C1QTNF1 IDO1 MYL5 CATSPERG SLC30A4 ACBD7 NIPA1 ZC3HAV1L ODF2L TMSB10 GDPD2 ZNF467 UPK1B SH3TC2 JHY CD34 ATP12A HAS2 LMO2 ATP8A1 PITPNM1 WDR31 ZBED2 SPHK1 ARHGAP42 RINL TCN1 TSEN15 EML1 PADI3 TMEM92 AKR1C4 EIF4EBP1 KCTD17 PTPRO C2CD2L CA2 NSMF SGSH SAXO4 AP5B1 SLC3A2 TMEM107 APH1B RITA1 ADGRE5 EDEM3 REG4 CSRNP1 CHAC1 GPC3 CALU P4HTM RUSC1 KLK7 TMEM218 CAPN14 TRPV6 RYR2 CCNP MCUB CHRM1 EVL INO80D KPNA7 ITGA5 MYCL CERKL B3GNT6 LDLRAD3 DLG1 SEMA3B TOM1L1 ANTKMT PDCD1LG2 ASTN2 LGSN LRRC23 FGF13 SUCNR1 CPOX HOMER2 CASP6 ADRA2A ETV4 ELK3 DRC8 PCNT ELF4 GADD45G NPDC1 LHFPL2 ACKR3 PPM1M GP6 KIFAP3 SLK ADPRHL1 CYP4X1 TIGD7 CDKL1 ZNF584 USP54 RAB44 ABCC2 C16orf89 ABCB11 FTO TMEM184B MGAT3 CSTPP1 TNNC1 SLC7A11 TEX30 CREB3L1 RHPN1 EVI5L HEY1 GAREM2 HSPBP1 DEUP1 BCAP29 CCDC24 DPH7 CD74 RHOBTB1 PFKP SSRP1 KLK1 LEPR DLGAP1 MYLK3 TMEM71 RETREG1 HELLS FBF1 SIDT1 CIBAR1 FAM181B ARX CYP1B1 RERG GRIK2 CHSY3 GLA SLC9A3 ACAT1 ACOX2 CYP4Z1 TUBA4A SLC66A1 ATG9B ALPL PIGR SHISA2 TP53I11 S100A14 TSPAN8 SLC28A3 CLGN TMBIM1 IL20RB PRKACB FLT1 FOLH1 KRT81 OVGP1 SLC29A4 FAM47E PWWP3B PFKM ADCY7 ZC2HC1C MOK HPS1 HSPH1 PLK4 INTU RHOC SACK1F DEFB1 VWF PLEKHG7 SPICE1 RNASEH2A SPATA6L TCTN1 DLX4 IL1A RRAD CNIH2 H2BC18 MAPK8IP1 RBSN ME1 STN1 STK36 KIAA1328 MAP1B GLS NRIP3 PTS NEK6 REC8 CLDN5 SLAIN2 TRIM16 PRSS8 CA6 CYP2F1 CEACAM5 FER1L5 LIPH LRP3 TSPAN3 LAG3 S100P DRC2 CYP27B1 CST1 CCNB1 BBS9 PARM1 NUDC CHMP3 C22orf23 ZNF607 LIMK1 ANGPTL4 PRB1 LONRF1 SEC11C ZNF436 CLEC12A TBC1D8 RIN3 CHRM4 CALHM4 SMPD2 BMX CEP78 NECAB1 CBLC CPA4 SPATS1 PAK3 DERL3 MMP28 SLC16A9 NAV1 PCK2 FAM177B MIA3 PECAM1 TLR5 HSBP1L1 TMEM270 HEXB WRAP53 TRAIP STX2 ARMC9 MGAT1 TSPYL4 GCNT3 GATM HKDC1 ZNF491 OTUD4 SACK1E IL16 DOC2A MT3 OTOGL RPP25 ARL13B SDC2 UAP1 CCDC68 SMIM10L2A IL36R SLC7A1 LY6H PROS1 IFT81 CRYBG1 TJP3 SLC4A8 CFAP36 DNALI1 SHROOM1 WFDC6 ZNF550 SLC35D2 SPDEF IFT57 IRX6 TUBA1C ABCD2 B9D1 OSBPL6 DNAL4 SH2D1B ANKMY1 DMD RAI14 HROB TTLL6 LTF HSD17B14 FOXN4 VNN2 KIF21A TTC8 CLMN COMP HIPK1 SPATA18 CCP110 ERGIC1 ZNF157 IFT70A ULK4 CLCA1 TAFA2 PROM1 EID3 PANX2 RNPEPL1 IFT54 GNPNAT1 MOBP RTTN PHF7 STK32A IQCH SPNS2 SVIP ADIPOR2 SCIN RNF103 TMEM139 GALNT5 NXPE3 B9D2 NABP1 CCDC74A PTCD1 RPGRIP1L EPB41L2 ZNF599 DTNA TMPRSS4 POLN LRWD1 TMEM231 TMEM17 DAB2 SCNN1G CDK20 CAPNS2 AK4 SCEL PDLIM4 PRKAR2B XPNPEP3 PRELID3B CDC20B FBXO36 SULT1C2 FBXW10 NOS2 CDK18 SLC30A7 HPSE ZNF440 ZNF214 KRT86 THNSL1 UBE3D EPS8L1 DMKN ST6GAL1 NFE2 SGK1 ID3 THRA CKB PSIP1 CERS4 CD320 PLEKHN1 CHDH ARHGAP6 H2AC8 TTC5 KLHL7 C3orf52 RASL11B STOM BBS12 LBHD1 HPCAL1 EXTL2 CISH NRF1 CD96 PDIA5 CACNA1A SLC12A2 NIPAL2 BARX2 TIPE3 SERINC1 PTHLH DHX57 CDC42EP2 RIGI KATNAL2 GCNT4 ARHGAP30 COX6B2 LBH ZNF391 PAN2 CRIP1 CSAD CEP89 SCGB1A1 PTCHD4 EXOC3L4 FAM110C FBXW9 ITPRIPL2 TMC1 IFT46 H2BC11 NAT14 NPIPB6 CABLES1 NUDT1 C9orf43 DNAJC12 TNIP3 MLPH TRIM7 GYG2 RAB27A DRC11 ERCC1 PSENEN FZD5 WDR35 VAV1 SLC16A1 CH25H MTHFD2 KCNH3 FGGY CFAP263 CD9 ANKRD22 HPGD ERCC6L TTC12 RNLS TRIM55 ESYT3 SPMIP4 NPHP1 ARHGDIB FBXO11 SLC35G1 HOGA1 DHX35 KIAA0753 SLC31A1 TRIM66 PON3 SPRING1 IFT172 AKAP3 PAQR4 MCTP1 ACER3 DISP1 FAM8A1 CPE PYCR3 CDC42EP5 SECTM1 OR13A1 LDLR TNNC2 SANBR SLC2A6 WARS1 ATOH8 PPOX C9orf72 ANXA6 NAALADL2 CD19 MUC12 VPS37B CCRL2 UNK HRK ST3GAL4 SLC39A14 YIPF1 GALR2 LRRC31 STK38L ARHGAP24 BCL2L15 IFT122 ANKRD54 BMAL2 MKS1 SLC5A8 C19orf44 BLMH TESMIN ITLN1 PKIG RPTN FAM227A PLAT BTBD3 LRRC8A LMLN SNAPC1 ITSN2 SLC1A5 PGBD1 F12 SLC26A4 CNTRL HBEGF LZTFL1 TUBB4B HK2 MAOA SLC39A8 TLR4 KRT16 TSPAN13 NCBP2L ORAI3 DDX60 NOXRED1 MARVELD3 CTSE MALL PEA15 DNAAF2 WDR54 C5AR1 GSTA1 CAMTA2 SERPINB7 CEACAM21 GGH ADAMTSL1 HS3ST2 MAFF SLC38A4 CYP2C18 HLA-DOA RAB27B HABP2 BBOX1 UBAC1 FCGBP LY6K INHBB DEAF1 TMC5 FA2H SDCBP2 CC2D2A ZNF579 RCN1 BICD1 STAC DOK1 ZIK1 S100A16 ERO1A TENT5B HES6 ISYNA1 PHTF1 CLTB GARIN5A DOC2B ADAMTSL3 KIF27 DNAH5 CD36 LOXL4 HEATR5A ZNF660 TARBP1 IFT56 PBX1 SPRR3 TMEM67 C5 FCHSD1 EML6 COLGALT2 USP10 CCDC80 ALDH1L2 CXorf58 ZNF529 ACP3 STK11IP CYRIB CDS1 FNDC4 SLC22A4 GPM6B FUT6 GPR153 SLC22A17 ITPRID2 DYRK3 ZFYVE9 ARNT2 KCNK6 ITGB6 ABCC4 TCEA3 ANO7 TUBA1A CHST9 GALNT6 TLE4 SLC9B2 PODXL C9orf40 FDXR SERPINB8 MAP6 C12orf60 SYNE1 AHCYL2 SLC16A7 UMODL1 TARS1 MET CCDC158 SLC10A6 ANKRD36B SERPINB13 FILIP1 COPRS MCAT LYRM7 FUT3 H2BC8 TCTN2 IFT27 LRRC69 MAD2L1 CYTIP SLC6A14 TRABD2A BPI GALE PRB4 RBKS SLC22A3 USP13 TP53BP1 DNAL1 P2RX4 UBXN11 ITGB7 PSAT1 PRR4 TMEM80 FHL1 ANKRD42 CFAP20 CEP43 RUVBL2 MEX3A BBS5 HYAL1 CANT1 KMO TST SDR16C5 ATF4 COG5 MCIDAS ZNF473 BLVRB CAP1

Column: mmc1.xlsx-Healthy_DEGs-gene_name
Caption: Supplementary Table 1
Genes (1168): CCDC14 ZNF529 LRWD1 CNTNAP3 REG4 NEK4 PLEKHG7 C19orf44 CBLC DMKN DRC2 CYRIB PNMA8A ANAPC4 DNAJA4 GNPNAT1 LATS2 DOC2A NABP1 CISH RRAGD GAREM2 CTSC FOCAD TTC9B DERL3 FMO2 S100A9 TJP3 ARHGAP24 MAP7D3 SGSH CDC42EP2 RRAD EVI5L CRIP1 PON3 TMEM80 STK11IP YIPF1 LPAR3 BBS12 SPATA7 C9orf40 NRF1 SUSD2 HEY1 TCTN1 SETD6 HS3ST2 EPS8L3 IRX6 IFT70A FOLH1 KRT16 LBH ITGB6 OSBPL5 PSAT1 SERINC1 PARM1 GCNT3 GPR83 TTLL6 TMEM63C BMAL2 HSPH1 GLS GPR20 KIF1C NIPA1 CSTPP1 RTN4R HSPBP1 DNPEP ADGRA1 FAM47E DLGAP1 PTH2R TCTN2 CDC42EP5 SLAIN2 PLPP6 CERS4 THRA C16orf89 AZU1 TLE4 SACK1E NAT14 SERPINB10 PLAT ZC3HAV1L ZNF3 SAMHD1 NUDC RRAS DEUP1 CD74 TUBA4A SPATA18 TRIM55 LYZ NTRK2 ERICH5 CAMSAP3 SLC22A3 CCDC57 SHROOM1 KLK7 CBY1 CD44 WDR54 MLPH PRMT8 TIGD7 C1QTNF1 KYAT1 ATF4 TM4SF1 SERPINB13 ACER3 CSRNP1 CANT1 CD274 RIGI CST4 EPHA4 ME1 GADD45G ADRA2A POLN TMEM184B SYNGR2 FGGY LRRC26 COLGALT2 USP10 ERCC6L CIMIP2C KRT23 NPIPB6 NAMPT SAXO6 CYP2F1 ZNF584 TMBIM1 ACOX2 TLL1 UBXN11 ARRDC2 ABHD17C AK4 SERPINA9 LIPH SHISA2 TMC5 SYT5 CPEB1 STAG1 OTOGL GDPD2 CDC20B IKZF4 CATSPERT RAB44 VTCN1 HLA-DOA LY6G5C SDR16C5 RELB SYTL3 CHP2 KRT86 MYO1C CDK18 SLC4A8 BCL2L14 ALKAL1 GRB10 SLC52A2 DTNA FAM110C GALM CHST9 RCN1 SOWAHB OSGIN1 H2BC15 ESYT3 BAALC FTO EDEM3 CEP41 STIL SPICE1 CDC50B CRACDL AKR7A2 HMGCS2 PEA15 GYG2 PRELID3B RNASEH2A PTHLH MAD2L1 IFT56 ITGB7 BLVRB PLS1 SLC5A8 TRIM7 VSIG2 DNAL4 ADGRE5 PFKM ITGA10 LTBR DIO2 CSTA ZFHX2 FUT3 ITGA5 KPNA7 TP53AIP1 PKIG PDK4 FCGBP TCEANC2 RHPN1 PAK3 CREB3L4 ERICH6 TUBA1A MAOA TRIM66 CCDC138 FBXW10 CCRL2 UTP20 ADAM8 MYLK3 SMPD2 ODF2 NECAB1 SLFN13 TP53I11 PADI3 IFT54 USP13 GSN ETV4 TSPAN13 SLC9A4 DLX4 CLDN5 FAM8A1 TREML2 MIA3 PDIA5 NEDD4 STING1 FZD5 NUDT4 LBHD1 LGSN PYCR3 SLC29A4 TIPE3 SLC10A6 CCL26 GSTM3 UPK1B HNF4A CCDC68 LOXL3 B3GNT5 HOMER2 IFT172 SCIN GALNT10 ANGPTL4 ANKRD54 SREK1IP1 GALNT5 SLC3A2 PCNT DALRD3 CAPN13 SERPINB2 E2F7 PSIP1 ZFYVE9 PPP4R4 DNAJC12 STK32A GLB1L DRC11 ADCY4 SLC2A6 HEATR5A MCUB LRP8 PCK2 CEP95 MOK IPO11 ETFDH CCPG1 TESK1 MKS1 SLC13A2 CCDC80 CCDC24 LIFR PCDHB5 RUVBL1 SNCAIP FBXO36 ABCC2 CDK20 ULK4 ARHGAP42 CXorf58 RFX2 FBXO11 PTCD1 SCEL KMO LRRC74A ATP13A5 SPATS1 GATM RTTN C3orf52 RYR2 HEXB SERPINB7 RPTN CFAP263 TRIM62 C22orf23 CD19 NEMP1 CAPNS2 HAS3 BMX ARHGAP30 MAPK8IP1 BMPR1B SCGB1A1 ATP12A PTS RBKS KIF21A ECEL1 ASTN2 RAI14 GPX2 TNIP3 RAB29 AZGP1 LAG3 DHX35 GARIN5A TIMP1 SKA3 TTC21B STAC HKDC1 ITPRIPL2 CCNO TMEM67 FOXA3 SECTM1 LMLN RASGEF1B ABCB11 FUT6 IDH2 MYCL TMPRSS4 CD96 TSPAN8 UBE2U NFKB2 ACSS1 ZFP3 ATG4D FA2H TARBP1 NPDC1 CEACAM5 ANKRD9 AGAP4 WDPCP SHISA4 BARX2 GLA H2AC8 DRC8 HPDL MAP1B MXD1 DOC2B TMEM270 SH3RF2 SERPINB9 ACBD7 LY6H MTHFD2 SLC1A5 SLC39A11 F12 LOXL4 HIPK1 DHX57 APH1B CC2D2A CDH26 TMEM200C AFF1 TENT5B KRT40 MUC12 ARHGAP40 TMC6 MCAT PACSIN3 SLC16A7 NEK6 NF1 C9orf43 SLC22A4 TTC8 CSAD B9D1 TNNC1 SLC60A1 IL20RB RSPH9 TLR4 CD38 CTSE AGPAT4 IFT57 SLC6A15 SERPINB4 EML1 PGBD1 NLRP1 ZNF300 ALPL KLF4 OR13A1 ZC2HC1C TRIB3 MARVELD3 IFT52 HSD17B14 PLAUR ADIPOR2 PITPNM1 FNDC4 VPS37B ZNF852 RNF103 CFAP119 NXPE3 SRARP KLRG2 DEFB1 RASGRP1 ZNF467 RGS2 ALDH1L2 LRRC31 FGF13 CLTB INHBB ZNF449 RFX3 RETREG1 EDNRA TRAIP TUBA1C ZNF579 FAM227B SAPCD2 LCA5L HRK EIF4E3 DENND4A ZNF491 DNAH5 NIPAL2 NFAM1 NRIP3 CCDC74A DNAJB9 ID3 ADM2 PYCR1 EIF4EBP1 ABCD2 RBSN RASL11B ESAM INTU BBOX1 TRIM16 STK38L CACNA1A VWF S100A16 ACAT1 PNMA1 BLMH WDR35 CREB3L1 PPM1M HUNK GALNT6 SLC22A17 PACRGL RPGRIP1L AKNA PECAM1 COG5 CAMSAP1 SLC26A4 H2BC11 SLC9B2 ZNF607 CALHM4 LIN9 ARX IFT140 DUOXA2 PPOX SLC28A3 ABLIM2 ANXA3 POLI BCAP29 GNE SDK1 RGS17 KLK1 ARL13B LEPR LRP3 JHY LMO2 TMEM71 ALOX15 PTPRO LDLRAD3 EMC3 DMD KIFAP3 ITPRID2 CAPN14 BCAT1 OVGP1 SCG3 PDE4C PANX2 DNAL1 CALHM5 ANO1 EFCAB5 DUOX2 ACSL5 A4GALT MUC16 TP53BP1 SCGB3A1 TMC1 TSGA10 COPRS SGK1 HDC AP5B1 B9D2 BDH1 CEP78 SLC16A5 PLEKHN1 RASSF2 CCDC121 DLG1 NCBP2L FIBIN DHRS7 GJB7 VNN2 ABHD6 ITLN1 GP6 S100P ANKRD29 NSMF PTGER2 TGFBR3 HAS2 SLC6A16 RGS13 ADPRHL1 CD55 DPP4 ITGAL LZTFL1 SULT1C2 TOGARAM1 ISYNA1 BACE2 RHOC TCEA3 ANKRD42 LTF SLC7A4 HPSE BBS9 PRKCI TNFSF10 DHX40 TBCEL MYL5 SANBR HPGD MZF1 ANKZF1 DTX3 ANXA6 PFKP STK36 PRR4 CCNA1 TGFBRAP1 SLC43A2 KIAA1328 COL13A1 PCM1 EPPIN LONRF1 BPIFA1 ATP8A1 SLC5A3 SPRR3 LRRC8A EPS8L1 NME7 RHOBTB1 E2F5 SMYD2 WFDC6 ADAM9 LRRC61 SLC66A1 CIMAP1B CHL1 OSBPL6 ELOVL5 SLC17A5 LHFPL2 SLC16A1 ANO7 CKB TBC1D8 SPNS2 PPP3CB PLK4 ELK3 VSIG1 ODF2L SACK1F ERCC1 ORAI1 RSPH10B PAN2 AKAP3 VAT1 EML6 DAB2 PROM1 DNAJC10 IQCH FAM177A1 MROH6 C12orf60 CDADC1 KCNH3 CHSY3 SPRING1 SLK SLC38A4 RAB27A NOXRED1 SLC39A8 C9orf72 DYRK3 CFAP36 SLC31A1 MRTFB ZIK1 POGLUT3 P2RY1 DRC10 FHL1 TUSC3 SLC7A1 CLMN BCL2L15 GRIK2 KRT15 ERGIC1 STXBP4 FLT1 YPEL1 MMP28 TCIM TMEM218 KDELR3 FAIM SEMA3B MT3 FETUB POSTN OGDHL THNSL1 LGALS4 UMODL1 GSTA1 TMEM107 CD6 CCK ATG9B PSD HTATIP2 RITA1 MGAT1 C20orf96 MOAP1 IDO1 TMTC3 HCN4 PSENEN FBXW9 SNCA BPI CPOX KAZALD1 HK2 H2BC18 ABCC4 UPK2 HPS1 ALMS1 COMP CPE DDX60 IFTAP RARRES1 SLC12A2 RNLS CCDC158 C12orf56 BAG2 SLC18B1 CYP27B1 AKR1C4 SAXO4 PDCD1LG2 CHMP3 HOGA1 GPC3 NAPG SUSD4 HYAL1 ARHGEF4 IDO2 CALU ZNF440 RPP25 NFE2 SLC16A9 CCNP MEX3A CA6 NPM2 HERPUD1 TAF1B SDCBP2 STOM ANKRD22 KIAA0753 ANKRD28 XPNPEP3 SKP2 SPATA6L DNALI1 ANTKMT SLC9A3 NAALADL2 ARHGDIB FDXR TTC5 PRB4 CERKL SPMIP4 HSBP1L1 CEP83 CES4A PRSS36 CPA4 CD34 ORAI2 KRT81 SBDS IL16 ITIH6 CH25H EFCAB7 PIGR WDR31 ZNF157 IDH1 SRGN DEAF1 DISP1 RAB27B NBEA FILIP1 CCDC171 HBEGF HES6 SPOUT1 PDE7A TMEM45A INO80D C6orf15 GALR2 RAET1L TULP3 SHBG IFT27 TLR5 TNFRSF11B CLBA1 FAM177B PTN MAN2A1 LRRC23 H4C4 COX6B2 IRAG2 FAM50B UAP1 DMXL2 C5 EFCAB11 FOXD1 CCNB1 LXN ADCY7 TMEM150C SH2D1B GALNT4 SUCNR1 SDC2 EID3 CFTR SPDEF TMEM231 LY6K IL36R IL37 STX2 GRAMD2A MALL P4HTM TRPM4 GALNT7 ITSN2 GLRB CYP2C18 TRPV6 BTBD3 AHCYL2 RAP1GAP ZNF214 KLF8 CCP110 ELF4 UNK SGO2 CD9 RFC3 PRKACB MCIDAS NSUN7 CHAC1 ST3GAL4 BICD1 IRX3 PWWP3B RIN3 KLHDC9 WARS1 CLGN ARHGAP6 PPP1R16A KCNK6 PLA1A GLUL ZNF599 CP PHC1 SPHK1 SMIM10L2A RINL CNIH2 HES4 SERPINB8 CFAP206 CYP39A1 RUVBL2 CIBAR1 LDLR CMYA5 MGAT3 CYP4Z1 SCNN1B CASP6 C2CD2L SLCO4A1 CLCA1 MET TUBB4B TSPAN3 SRSF12 PDLIM4 AP3M2 PRKAR2B SYNE1 TMPRSS3 CA2 FBF1 ZNF660 PBX1 CNTRL LRRC8D ATOH8 PIM2 RMI1 RGS20 PCSK6 NOS2 ZNF550 VCAM1 PNPLA7 KCTD17 C5AR1 IQCB1 REC8 CEP89 ZNF525 TARS1 CAMTA2 CDKL1 TRABD2A IFT46 LRRC69 HS3ST4 CCDC69 TEX30 UBAC1 HROB CHDH TMPRSS2 GPR135 FCHO2 MAP6 PHETA2 IFT81 ACP3 SLC35G1 TTLL5 TSEN15 P2RX4 STN1 GFPT1 SVIP CFAP251 CABLES1 KCNE3 HS3ST1 ORAI3 S100A14 LYRM7 TSPYL4 GP5 FER1L5 SOCS1 KBTBD4 BBS5 AMOT SNAPC1 SSRP1 MAPKAPK3 DYNLT2 PRB2 SH3TC2 PGBD4 CAP2 CHRM4 USP54 ASPHD2 ARMC9 ADAMTSL1 CD320 CAMK1D NPHP1 FUZ DYNC2H1 SAMD15 FLRT3 CST1 OTUD4 CAP1 IL1A FSIP1 CFAP20 SLC35D2 GXYLT1 CEACAM21 TPD52 ADAMTSL3 TAFA2 WNT3 FZD10 ZBED2 KIF6 HPCAL1 FER1L6 SLC39A14 CLEC12A MAFF VAV1 EPB41L2 ARNT2 SLC30A4 PTCHD4 TBC1D31 TSPAN2 PROS1 SLC6A14 KLHL7 RUSC1 KATNAL2 PAQR4 PHTF1 SLC7A11 GPR156 SLC30A7 CEP43 MOBP WDR77 TYW2 TDP1 GALNT1 PSTPIP1 CD36 DSE TNNC2 POC1A DDIAS KIF3A CYP4X1 DPH7 ZNF473 SCNN1G RUNX2 GGH RNPEPL1 FCHSD1 LIMK1 TMEM17 GPR153 TCN1 UBE3D TOM1L1 TST MT1G LRRC49 EXTL2 ATRNL1 MCTP1 TCF7 GOLGA7B IL33 CYTIP DNAAF2 DNAAF4 ZNF391 ERGIC3 IFT122 TTC12 ANKRD36B ANKMY1 GCNT4 ZNF436 ERO1A FAM227A XK EVL HELLS MYLIP RPS6KA5 KIF27 SLC35E4 SEC11C LRRC37B GALNS PRSS8 ST6GAL1 SMOC2 DGKD ACACB HABP2 TMEM139 EBF4 PRB1 CATSPERG GRK6 PHF7 WRAP53 GPM6B DOK1 CYP1B1 EXOC3L4 TESMIN TWF2 NTRK1 LMCD1 ASAP3 TMEM92 TMSB10 PODXL ACKR3 CDS1 NXF3 SIDT1 NUDT1 CHRM1 SPIN4 FOXN4 GALE HAGHL NAV1 PRDM1 RNF39 B3GNT6 C22orf42 CST2 FAM181B RERG
